Paper: PMC13584137
Source: Rummagene, which extracts columns of genes from supplementary tables. Genes are given as human symbols even where the study used another organism, and not in the table's order.

Column: mmc1.docx-0-Antibody_List
Genes (19): NANOG NGFR SOX2 PAX6 PECAM1 NOS3 NEFH CD34 THY1 PTPRC SOX10 MBP NGF NT5E NOS1 POU5F1 MAP2 GFAP GAP43
